Source: Rummagene, which extracts columns of genes from supplementary tables. Genes are given as human symbols even where the study used another organism, and not in the table's order.

Genes (21): ACTB CACNA2D2 CDH11 CLDN1 EIF2AK2 GPX1 HARS1 MNT PFKM PGAM1 PI4KA PIM1 PTP4A2 RLF RPS13 RPS27A RPS6 RRAGB SLCO1A2 SPTA1 TMSB4X
Column: 1471-2121-4-6.nxml--Unnamed_2
Caption: was isolated from both fractions and hybridized to nylon filter DNA arrays that contained 5**1**  Cytoskeleton-associated mRNAs identified in HL-60 cellsAbbreviationACTBTMSB4XRPS13RPS27APIK4CAMNTSPTA1CLDN1PRKRRAGBPTP4A2GPX1CDH11HARSPIM1PGAM1CACNA2D2SLC21A3PFKMRLFRPS6

Paper: PMC167255
